Paper: PMC8829144
Gene lists read by software from the paper's tables and supplementary files (Rummagene). Names were converted to human gene symbols, whatever the organism studied; row order is not kept.

Column: fimmu-13-805311.nxml--Unnamed_0
Caption: tissue, PTPN1 was overexpressed in pancreatic ductal adenocarcinoma epithelia (fold change = 1.542) ( **Table 1**)  Significant Changes of PTPN Expression in Transcription Level between Different Types of Pancreatic Cancer and Normal Tissues (Oncomine Database)PTPN1PTPN2PTPN4PTPN6PTPN9Pancreatic Ductal AdenocarcinomaPancreatitisPTPN11PTPN12Pancreatic AdenocarcinomaPancreatic CarcinomaPTPN13PTPN22Pancreatic DuctalAdenocarcinomaPancreatic lntraepithelial NeoplasiaPTPN23
Genes (10): PTPN22 PTPN4 PTPN12 PTPN23 PTPN9 PTPN11 PTPN13 PTPN2 PTPN1 PTPN6

Column: Table_1.docx-0-Name
Caption: PTPN18, PTPN20, PTPN21, and PTPN23 groups did not significantly differ ( Figure 2B and **Supplementary Figure S1**)  Click here for additional data file
Genes (9): PTPN1 PTPN23 PTPN6 PTPN12 PTPN2 PTPN14 PTPN9 EGFR MET

Column: Table_3.xlsx-RNA-seq_data-Gene; Table_3.xlsx-groups_and_statistical_data-Gene; Table_3.xlsx-groups_and_statistical_data-Gene_1
Caption: Click here for additional data file
Genes (18): PTPN5 PTPN14 PTPN12 PTPN6 PTPN4 DUSP1 PTPN23 PTPN20 PTPN1 PTPN7 PTPN21 PTPN9 PTPN3 PTPN2 PTPN22 PTPN18 PTPN13 PTPN11
